Paper: PMC8647206
Source: Rummagene, which extracts columns of genes from supplementary tables. Genes are given as human symbols even where the study used another organism, and not in the table's order.

Column: fimmu-12-714613.nxml--CD4
Caption: iron interacting proteins by the predicted iron atoms bound by each protein species ( **Table 3**)  Top 10 iron interacting proteins ranked by predicted iron atoms per protein speciesACO2NDUFS1SDHBHBB-BSGSTP1PPP1CANDUFS8NDUFV1FTL1CYCS48%
Genes (10): NDUFS1, CISD2, NDUFV1, CISD1, SDHB, PPP1CA, ACO2, CYCS, NDUFS2, ABCE1

Column: fimmu-12-714613.nxml--CD4_1
Genes (10): NDUFS8, ACO2, GSTP1, PPAT, NDUFV1, SDHB, GLRX3, PPP1CA, NDUFS1, NUBP2

Column: fimmu-12-714613.nxml--Th1
Genes (10): CYCS, ACO2, PPP1CA, CYB5A, NDUFS1, BOLA2, NUBP1, GSTP1, NUBP2, SDHB

Column: fimmu-12-714613.nxml--CD8; fimmu-12-714613.nxml--CTL
Genes (8): NDUFS1, SDHB, GSTP1, CYCS, NDUFS8, NDUFV1, ACO2, PPP1CA

Column: fimmu-12-714613.nxml--CD8_1
Genes (10): PPAT, GLRX3, GSTP1, SDHB, BOLA2, PPP1CA, NUBP2, CYCS, ACO2, NDUFS1

Column: Table_1.xlsx-Iron_interacting_proteins-Unnamed_6
Caption: selecting for comparison to the Ensembl Genes 100 database, Human genes (GRCh38.p13) dataset ( **Supplementary File 1**)  Click here for additional data file
Genes (374): RPE, HBQ1, CYP46A1, ABCB6, TF, CYP27C1, ALOX5, NR1D1, NARF, COPA, NR1D2, BOLA2, LTF, PER3, CYP17A1, PAH, NIF3L1, CYP3A5, DPYD, MOXD1, NPAS2, CAT, CYP2C18, KDM2B, CYP1A1, STEAP2, OSGEP, METAP1, ABCB7, ALOX12, ALKBH3, CYB5A, RSAD2, GRXCR1, CYP7B1, AIFM3, CYP2E1, BBOX1, FECH, ALKBH2, ADHFE1, P3H1, SDHC, INPPL1, TPO, PER1, KDM4E, PPP3CC, COQ7, ISCA2, BACH1, FTL, NUBP2, CYP51A1, UQCRFS1, DUOX2, COX5A, HBB, GUCY1B1, CYP2C8, PLOD1, MPPED1, CYP26C1, AGMO, NFU1, JMJD7, OGFOD3, CYP7A1, IDO2, SCD, PXDN, CYBB, MOCS1, SDHB, PPP3CB, PGRMC1, PXDNL, TET1, ALB, TET3, EGLN1, ETHE1, TPH2, HIF1AN, BOLA3, FADS1, CYP8B1, ERCC2, TRMT9B, DPH2, FDX1, BCO1, CYP4F22, FDX2, KDM3B, HBD, PRIM2, RRM2, PHF8, JMJD1C, P3H3, HBG1, ADO, ETFDH, TET2, HCCS, MIOX, CYP27B1, PTGS2, CYP4A22, P4HA3, SLC40A1, CYB561, DOHH, HRG, CYP11B1, ELP3, HBZ, POLE, EIF2AK1, NOX1, KDM7A, ACP5, ACP7, HAMP, NDUFS7, NOS1, METAP1D, CYP26B1, HR, P4HTM, TMEM62, AFP, PHYH, JAK3, PTGES2, RIOX2, HBG2, PTGS1, TYW1B, P4HA1, NDUFS1, AMBP, FTMT, NDUFV1, BCO2, ASPH, CYP2J2, XDH, DPH1, COX15, CBS, BOLA1, KDM5B, CYP20A1, ASPHD2, ALKBH8, KDM2A, MB, CYP2A6, RRM2B, SLC25A37, LIAS, JMJD6, NOX4, GALT, CYP4F2, ACO1, MSMO1, SLC11A2, CYC1, CDKAL1, FLVCR1, STEAP4, CDK5RAP1, AFM, CISD3, CYCS, PPP1CA, KLKB1, CYP1A2, CIAPIN1, NDUFS2, CYP26A1, HBA1, ACO2, KDM4B, CYP3A4, CYP2B6, ISCA1, OGFOD1, DUOX1, HBA2, RPEL1, SLC11A1, METAP2, GSTP1, CYP11B2, ABCG2, PTGIS, EGLN3, CYB5B, POLD1, ABCE1, FA2H, HGD, CYP2C9, ALKBH6, CISD2, HPX, RORB, POLA1, DNA2, SC5D, DGCR8, ALKBH7, ISCU, PLOD2, KDM4C, TMPPE, ALOX15, KDM8, FTHL17, ALKBH5, P3H2, SLC48A1, CYP2F1, NTHL1, PLOD3, ALOXE3, MT-CO1, AMDHD1, CYP1B1, ALOX15B, NDUFV2, CYP24A1, MOSMO, NOX5, HMOX2, CYP27A1, MT-CYB, ALKBH1, HBE1, CYP4V2, FTO, CYP3A43, CYB5R4, JMJD4, CYP4F12, CYGB, ADI1, CYP39A1, ALKBH4, CYBRD1, CYP4F3, RSAD1, CYP4F11, RPE65, CYP4A11, PPP3CA, CYP2S1, CH25H, LCN2, IREB2, FRAS1, ALOX12B, JMJD8, NOS3, REV3L, CYP2A7, MUTYH, PGRMC2, NOS2, HEBP2, CYP19A1, P4HA2, NDUFS8, TMLHE, FADS3, KDM5C, CYB5D2, HEBP1, FBXL5, AOX1, CYB5D1, TPH1, HMOX1, KDM6B, FTH1, NUBPL, ABAT, PHF2, KDM5D, BOLA2B, TH, UTY, NGB, PPAT, CYP21A2, NENF, LPO, GLRX5, KDM4A, SUOX, MELTF, PHYHD1, NFS1, KDM3A, RTEL1, CYB561D1, NUBP1, BRIP1, CYB561D2, FRRS1L, RFESD, RIOX1, RORA, IDO1, FADS2, KDM5A, CYP4X1, FLVCR2, CYB561A3, CYP2C19, CYP2W1, SRC, FXN, RORC, TDO2, EGLN2, STEAP1, GLRX2, STC2, CD163, TYW5, ADGB, CYP4F8, HPDL, PIR, CISD1, OGFOD2, HBM, EML6, SDHD, KDM4D, CYBA, CYP2D7, FRRS1, EPX, SLC46A1, STEAP3, CYP2D6, CYP2U1, SLC25A28, MPO, HAAO, KDM6A, CYP3A7, CIAO3, TBXAS1, GUCY1A2, HPD, DDX11, THAP4, CYP11A1, CYP4B1, CYP4Z1, SCD5, CYP2A13, GLRX3, HSPBAP1, MRE11, HERC2, CYP2R1

Column: Table_1.xlsx-Iron_interacting_proteins-Output_from_Ensembl
Caption: selecting for comparison to the Ensembl Genes 100 database, Human genes (GRCh38.p13) dataset ( **Supplementary File 1**)  Click here for additional data file
Genes (371): PLOD1, CYP2A6, AGMO, EGLN1, CYP2J2, ADHFE1, P4HTM, CYP2D6, CYB5D1, CYP21A2, OGFOD1, CD163, CYCS, HMOX1, OGFOD3, PLOD3, CYP19A1, KDM3B, HEBP2, AFM, KDM4B, PTGS1, ALKBH6, REV3L, MPO, CYP2E1, SRC, OGFOD2, HCCS, CYP4F11, AMBP, UQCRFS1, EPX, PHYHD1, KDM5C, FTH1, GSTP1, CYP39A1, HBG2, HSPBAP1, ACO1, NDUFV2, PTGES2, MPPED1, CYP4B1, ETHE1, RRM2, CYP4Z1, STC2, SDHD, CYP4X1, NFS1, MOXD1, TMPPE, PER3, AIFM3, CISD1, NUBPL, PPP1CA, STEAP1, HEBP1, SLC11A1, NTHL1, TMEM62, KDM7A, SLC11A2, ALOX5, AOX1, NENF, NOX4, CYP2C8, RORC, KDM6B, ALOX12, CYP26B1, CAT, TET2, ABCB7, LIAS, CYP20A1, COX5A, KDM4A, CYB561D2, MOCS1, PPP3CC, CYP2C18, BCO2, IDO2, EGLN2, ALOX15, CYP4F12, FRRS1L, PXDN, TYW1B, CYP17A1, CYP2F1, ETFDH, EIF2AK1, CYP7A1, POLE, CYP3A4, ALKBH4, ADGB, UTY, CYP51A1, CYP27B1, RTEL1, P3H1, RSAD2, ADI1, SLC25A28, CYP4F2, BBOX1, METAP1, PHF8, EGLN3, CYC1, CYP46A1, CYP26A1, PER1, LPO, CYB5D2, GLRX3, LCN2, PXDNL, PLOD2, ALKBH5, CYP2A13, CYP4F22, COPA, FA2H, NDUFV1, GLRX5, BOLA1, HBG1, PPP3CA, CYP2C9, CYP2B6, ABCG2, BRIP1, FTL, CYGB, CDKAL1, CYP11A1, HPX, ABAT, EML6, HR, KDM2B, PTGIS, KDM4E, HBA1, CYP1B1, RFESD, PIR, CYP1A1, ELP3, FADS3, NDUFS7, BOLA3, NGB, ACP5, ASPHD2, ERCC2, FTO, TH, FLVCR2, LTF, STEAP4, FLVCR1, FECH, AFP, ALOXE3, CYP2R1, PAH, DUOX2, CYP8B1, NOX1, DUOX1, CYP4A22, SLC40A1, CYP2W1, IDO1, DPH1, GLRX2, XDH, CH25H, MOSMO, KDM2A, FDX1, RORB, DDX11, GUCY1A2, COQ7, RPEL1, CYP7B1, CYP2S1, SDHC, TYW5, HGD, POLA1, LOC102724560, KDM5A, TDO2, PHF2, CYP24A1, TET1, RSAD1, P4HA2, CYP27C1, SCD, ABCB6, THAP4, FRRS1, HPD, MIOX, HAMP, COX15, GALT, PPP3CB, OSGEP, CYBA, ACO2, AMDHD1, RORA, FTMT, ALKBH8, ADO, KDM8, HBE1, CYBRD1, JMJD1C, RIOX2, RIOX1, TMLHE, MUTYH, P4HA3, TF, DOHH, CYP1A2, BACH1, CYP4F3, CYP3A5, ACP7, STEAP3, ABCE1, POLD1, BCO1, HERC2, TPH1, CYP3A43, TPH2, NIF3L1, FRAS1, KLKB1, CIAPIN1, NPAS2, HBM, SLC25A37, ASPH, METAP2, NR1D2, CYP2C19, NOS1, PPAT, ALKBH2, CISD3, HIF1AN, NFU1, DPYD, CYB561, ISCA1, PTGS2, BOLA2B, MELTF, CDK5RAP1, HBQ1, HMOX2, MSMO1, NOS2, GRXCR1, NUBP1, CYP4A11, SLC48A1, NARF, KDM6A, CYP11B1, NOS3, HBD, CYB5B, CYP11B2, CYP26C1, FTHL17, DPH2, INPPL1, NDUFS1, FADS1, SLC46A1, HRG, ISCU, KDM5B, TRMT9B, TET3, CISD2, CYP2A7, ALOX12B, KDM5D, CBS, FBXL5, ALKBH3, RPE, ALOX15B, PRIM2, CYB561A3, ALKBH1, SDHB, FXN, CIAO3, MRE11, JAK3, ALKBH7, CYB5R4, CYB5A, ISCA2, RRM2B, JMJD6, SCD5, RPE65, SUOX, JMJD4, NDUFS2, TPO, PGRMC1, KDM4D, P3H3, ALB, CYBB, CYB561D1, PGRMC2, CYP4V2, SC5D, BOLA2, STEAP2, METAP1D, HBA2, P3H2, FADS2, IREB2, NDUFS8, KDM4C, GUCY1B1, MB, P4HA1, TBXAS1, CYP2U1, PHYH, NUBP2, DNA2, HBB, CYP3A7, JMJD7, DGCR8, HBZ, HPDL, NR1D1, CYP27A1, HAAO, FDX2, KDM3A, JMJD8, CYP4F8

Column: Table_1.xlsx-Iron_interacting_proteins-Unnamed_8
Caption: selecting for comparison to the Ensembl Genes 100 database, Human genes (GRCh38.p13) dataset ( **Supplementary File 1**)  Click here for additional data file
Genes (373): CYP3A4, CISD3, CYP2D6, JAK3, CYP1A2, NDUFS7, ADHFE1, MPPED1, PPP3CA, EML6, HERC2, MSMO1, METAP1, CYP27A1, POLE, HRG, MRE11, NOS2, CYP4F12, PGRMC2, THAP4, EGLN1, PPP3CB, CYP51A1, CYP2C9, CYP2D7, CYP2R1, KDM6B, KDM2A, HBZ, RIOX1, P3H1, DNA2, MPO, OSGEP, NOX1, MB, NUBP2, GRXCR1, HBA1, CYP4A22, REV3L, ADGB, CYB561D2, MT-CYB, RSAD1, HPDL, CYBB, ALOX15, MOSMO, FLVCR1, CYP4X1, CYP8B1, CYP2C19, MOCS1, PLOD1, PPP1CA, ALOX12, PIR, PER1, NFU1, CYC1, NUBPL, TPH1, NDUFS8, SDHC, IDO2, CYP27B1, DOHH, CYP26A1, NTHL1, CYP4F3, RSAD2, GLRX5, HBM, COX15, IDO1, ABCE1, RFESD, CD163, AFP, MT-CO1, ISCU, CYP4F2, CYP20A1, AOX1, PXDNL, NENF, PLOD3, TH, ALKBH4, CYP39A1, HMOX1, ALOX12B, TET3, CISD1, PTGES2, ETFDH, MUTYH, NOX4, STEAP2, ABCG2, RTEL1, DPYD, CYP4Z1, TRMT9B, CDKAL1, HR, RPE, CYB561A3, JMJD1C, NOS1, SRC, SLC11A2, KDM4E, ALKBH1, HPX, RORA, RIOX2, SCD, NGB, STC2, NR1D1, FBXL5, PHYHD1, KDM5D, JMJD6, PAH, FADS1, HCCS, KLKB1, KDM7A, TMPPE, CYP2E1, ABAT, CYP26B1, DGCR8, BOLA1, CDK5RAP1, PPAT, NDUFS1, CYP7A1, CYP2A7, FADS2, P3H3, TPH2, METAP1D, HPD, CYP2C18, FRRS1, GLRX2, STEAP3, DPH1, CYP11B2, RRM2B, CYP21A2, DUOX2, CYP1B1, LPO, LCN2, CYBA, TDO2, KDM8, SDHD, P4HTM, CYP2U1, HBG2, EGLN3, FTMT, CYB5D1, RORB, KDM5A, CYB5B, OGFOD2, ALKBH8, P4HA1, CYB5A, JMJD4, TET1, PRIM2, KDM4A, TBXAS1, PTGS1, AMBP, PTGS2, ERCC2, JMJD8, FRAS1, FECH, ALKBH6, AFM, CYP2A6, GLRX3, RPE65, TMEM62, EPX, BACH1, KDM4B, ETHE1, ACP5, LIAS, FTH1, LTF, CISD2, FXN, FTL, CYP2W1, ACO1, JMJD7, CIAPIN1, CYCS, AIFM3, BCO2, NFS1, ALOX5, CYP19A1, MIOX, HBQ1, NIF3L1, XDH, CYP4F22, PPP3CC, NPAS2, COPA, KDM4C, PXDN, PHYH, NDUFV1, TPO, ACO2, PER3, CYP11A1, ACP7, SCD5, HBB, MELTF, BOLA2, HSPBAP1, PHF8, TYW1B, BRIP1, CYP2C8, P4HA2, HBE1, SLC25A28, STEAP1, CYP4A11, COQ7, BCO1, IREB2, CYP4V2, HIF1AN, CYBRD1, KDM3A, CYP4B1, SDHB, TF, KDM5C, FTHL17, HBG1, FDX1, ADI1, FDX2, KDM5B, CYP2A13, CYB561D1, NUBP1, ALKBH3, TYW5, CYP3A43, CBS, SLC11A1, CYP2F1, CYP4F11, SLC46A1, RORC, CAT, ADO, KDM2B, CYP2J2, NARF, ISCA1, BOLA3, AMDHD1, CYP7B1, HMOX2, GUCY1B1, SUOX, PGRMC1, DUOX1, CYP2B6, HEBP2, ASPHD2, POLD1, EIF2AK1, CYP1A1, KDM6A, FA2H, NDUFS2, ALKBH2, HAMP, DDX11, CIAO3, POLA1, SLC40A1, DPH2, STEAP4, NR1D2, HBD, GSTP1, NDUFV2, UQCRFS1, SLC25A37, ALB, OGFOD3, HGD, SLC48A1, FRRS1L, COX5A, OGFOD1, FTO, CYP3A5, INPPL1, AGMO, CYP3A7, HAAO, ALKBH7, CYP2S1, BBOX1, PTGIS, SC5D, CH25H, CYB5R4, FLVCR2, CYP27C1, ABCB7, CYGB, CYP4F8, CYP46A1, CYP11B1, ELP3, RPEL1, NOX5, GALT, ISCA2, KDM3B, GUCY1A2, KDM4D, ALKBH5, CYP26C1, CYP17A1, BOLA2B, PHF2, HEBP1, CYB561, PLOD2, ALOXE3, UTY, METAP2, TET2, HBA2, P4HA3, RRM2, ALOX15B, CYB5D2, ABCB6, MOXD1, NOS3, ASPH, P3H2, TMLHE, CYP24A1, EGLN2
